Source: Rummagene, which extracts columns of genes from supplementary tables. Genes are given as human symbols even where the study used another organism, and not in the table's order.

Genes (11): TOLLIP, NFASC, PDE3A, ANKRD30BL, ADARB2, COL23A1, SLCO5A1, CDYL, MROH5, PID1, SENP5
Column: srep26101-s2.xls-indels-geneList
Caption: Supplementary Text S2

Genes (81): ANKRD30BL, TRPV1, FLG, SPIDR, THAP4, TSPAN18, PEMT, HTRA1, TMEM242, FANK1, PROCR, PDE4DIP, PLD5, MKRN2, KCND3, SCGB1C1, HYDIN, FAM194C, FAM120B, NCKAP5, PRXL2A, COL23A1, RBFOX1, ZNF775, KMT2C, AOPEP, ZNF595, UBTD1, GPRIN2, ESYT2, TBC1D3, SNAP91, ENPP6, RPH3AL, MUC6, POLN, ZDHHC11B, SHANK2, RBFOX3, NPY4R, NBPF1, CPNE7, CLEC16A, TACC2, KCNJ12, PTPRT, DPP6, SIRAL2, MAP2K3, MAN1A1, ZFPM1, RAB40B, UNC45B, CHLSN, TMEM132D, PID1, DLG2, SRD5A3, CERS3, HFM1, EIPR1, SLCO5A1, SENP5, UNC5B, PTPRN2, CBX6, DENND2A, ADGRD1, PCSK5, PDE3A, NUP88, EHD4, NLRP12, RADIL, INTS4, TTC34, KIAA1549, EEFSEC, PCIF1, IMPA2, DLGAP1
Column: srep26101-s1.xls-SNVs-geneList
Caption: Supplementary Text S1

Paper: PMC4870644
